Source: Rummagene, which extracts columns of genes from supplementary tables. Genes are given as human symbols even where the study used another organism, and not in the table's order.

Genes (61): RTN2, TGFBR3L, FKBP1A, RHOXF1, HRH3, WIPF2, DNAL4, RNF128, RIT2, PNMA3, DLG3, ZNF91, SAMD14, REPS2, SNAPC2, PDXP, MOV10L1, DNAJC28, ARHGAP36, ZNF675, PDZD4, PRR19, ZNF426, HNRNPL, RAB39B, ADRA1D, ATRX, SGSM1, SRSF6, PTPRA, ZNF544, ZNF134, GEMIN7, SLC25A14, ZNF74, DPF1, CBX7, FBXW9, UBL4A, AURKA, SLC7A4, SULT2B1, BEX5, CELF4, SLC39A6, CFAP410, ARMCX2, RNF24, ZNF681, TCP10L, ZNF324B, ZNF587B, FOXRED2, CLCN4, SEPTIN6, DEPDC5, NUDT10, DNASE1L1, SAFB, CATSPERG, SPINT2
Column: elife-70779-fig8-data2.xlsx-Raw_enrichment_results-Unnamed_2347
Caption: of the adjusted p-value of each term. See also Figure 8—source data 1 and **Figure 8—source data 2**  Enrichment results of the genes in the consensus module (colored ‘turquoise’)

Genes (61): ZNF562, NUDT11, ZNF324, SPHK2, HSD11B1L, CABLES2, ZNF551, GART, AVP, ZNF681, CATSPERG, TNPO2, ADRA1D, SCARF2, RIT2, CTXN1, SLC23A2, TMLHE, UPF3B, ZSCAN22, CACNG2, L3MBTL1, PGK1, SUMO3, PANX2, GCAT, ATP6AP1, ARHGAP36, PPP1R9B, TMEM191C, NPTXR, SNAPC2, STK26, TMEM145, L1CAM, BEX5, GRK3, MSL3, GGN, SYNGR1, NHS, SPINT2, PPP1R37, TMEM255A, ZNF726, ARMCX5, ZNF814, OPA3, SYT4, FBXO27, MOCOS, ZNF675, SYNJ1, PNMA6A, ZMYM3, SIRPA, FAM209B, YWHAH, TBC1D8B, CDC6, G6PD
Column: elife-70779-fig8-data2.xlsx-Raw_enrichment_results-Unnamed_2348
Caption: of the adjusted p-value of each term. See also Figure 8—source data 1 and **Figure 8—source data 2**  Enrichment results of the genes in the consensus module (colored ‘turquoise’)

Genes (61): VSTM2B, RPS6KA6, PRNP, LRFN1, SEZ6L, ZNF726, PDYN, ZNF681, CDS2, GDI1, MIEF1, UBE2L3, SLX9, DENND6B, ZNF154, CTXN1, GPC3, ATP2B3, KLHL22, RAE1, ANKRD54, TOX2, UBOX5, ZBTB45, NONO, KRT222, TMSB15A, STK26, SPRY3, FHOD3, CATSPERG, ZSCAN1, SETBP1, FRMPD4, ZNF584, DBP, DNASE1L1, RFPL2, MAGED1, RAI2, RHOXF1, IKBKG, GID8, SLC5A3, XYLT2, MEGF8, FRMPD3, RTBDN, PIN1, ELAVL1, KCTD17, IFNAR1, CBX6, QPCTL, SYT4, LONP1, C1GALT1C1, BLOC1S3, GPRASP1, SPRED3, GGN
Column: elife-70779-fig8-data2.xlsx-Raw_enrichment_results-Unnamed_2349
Caption: of the adjusted p-value of each term. See also Figure 8—source data 1 and **Figure 8—source data 2**  Enrichment results of the genes in the consensus module (colored ‘turquoise’)

Genes (61): GDAP1L1, PRPS1, CBX7, KRT23, DKC1, CNFN, MAGED4B, SYN3, ADAMTS10, EPN3, PMEPA1, ELAVL1, GPRASP2, ZCCHC3, SCML2, CACNA1I, PI4KA, SPRED3, SETBP1, SHFL, UBL4A, ZSCAN18, ARK2N, PRPS2, TMPRSS6, FASTKD5, DMWD, ARMCX5, SLC23A2, GGN, MLLT1, GRIA3, YPEL1, CA11, APOOL, ZNF671, ADARB1, ATP6AP1, SBF1, ZFY, C19orf12, RYR1, EIF3L, VSTM2B, CHRNA4, CHAF1B, CHGB, ZNF726, TIMM50, STK35, HPRT1, MARK4, DNAJC28, ASPHD2, NHSL2, CELF4, ZNF132, TMEM255A, PNCK, HS6ST2, MAST1
Column: elife-70779-fig8-data2.xlsx-Raw_enrichment_results-Unnamed_2350
Caption: of the adjusted p-value of each term. See also Figure 8—source data 1 and **Figure 8—source data 2**  Enrichment results of the genes in the consensus module (colored ‘turquoise’)

Genes (60): ARK2C, GPRASP3, TSC22D3, KRT17, ZNF587B, MCHR1, SPRED3, TRMT6, CCNE1, CDKL5, FITM2, FARSA, KCNQ2, LZTS3, ZNF711, XIAP, HPS4, CACNA1G, ZNF329, PHLDB3, C19orf12, ANGPTL6, CITED1, ELFN2, ARK2N, SLC16A8, TRAPPC2, ZNF324B, G6PD, PSPN, SELENOV, PABIR2, GPRASP1, CAPN12, SIM2, NRSN2, FAM156A, GART, MAPK1, ERCC2, MPP1, VSTM2B, MYPOP, TMC2, GDI1, RYR1, PCBP3, GRIA3, GPC3, MAPK8IP2, CDS2, SNAP29, LARGE1, FUT1, RIT2, ADAMTS10, RAB22A, PDZD4, SYNGR1, ZNF317
Column: elife-70779-fig8-data2.xlsx-Raw_enrichment_results-Unnamed_2351
Caption: of the adjusted p-value of each term. See also Figure 8—source data 1 and **Figure 8—source data 2**  Enrichment results of the genes in the consensus module (colored ‘turquoise’)

Genes (61): ZNF280B, ZNF324, TTPAL, ARK2C, IKBKG, PDXP, UBL4A, RASD2, EEF1A2, PDHA1, COL6A1, HNRNPL, C19orf12, NOVA2, CCNE1, TSHZ3, ICAM5, DDRGK1, CAPN12, HLCS, NOP56, SHANK3, CA10, GPR173, SLC25A41, DCAF12L2, SYT4, HAP1, ZNF544, DDX3Y, VAPB, CALR, RAB9B, TULP2, XIAP, BAIAP2L2, BRCC3, CHGB, GPRASP2, L1CAM, LRRN4, GLRA2, PABIR2, RYR1, SLC25A17, P2RX6, ZNF559-ZNF177, ZNF814, NAP1L2, MGAT3, POLR1G, ZNF575, ACSL4, OR7D2, DIAPH2, SLC5A3, DYRK1B, MN1, RTL8B, TRIB3, ST8SIA5
Column: elife-70779-fig8-data2.xlsx-Raw_enrichment_results-Unnamed_2352
Caption: of the adjusted p-value of each term. See also Figure 8—source data 1 and **Figure 8—source data 2**  Enrichment results of the genes in the consensus module (colored ‘turquoise’)

Genes (61): ZNF426, PCDH19, CCNE1, CHAF1B, IGFL4, DCAF12L2, TRMT6, DKC1, ARK2N, DNAAF9, PAK3, PKIG, RAB39B, GCAT, RBFOX2, SLC7A4, TSHZ3, UTY, ZBTB45, ANKRD27, TOM1L1, BMP2, XRCC1, CTIF, TSPYL2, CAPN12, ACR, DNASE1L1, GNAS, PTPRA, PITPNB, RADX, CSNK2A1, ZDHHC15, DYRK1A, SH3KBP1, ZGLP1, PSMC4, SLC25A23, RTL8C, ST13, G6PD, CLTRN, RAD23A, DHDH, RSPH14, ZSCAN18, FBXO27, STMN3, KLHL10, ERVK3-1, FOSB, MIEF1, ZNF559-ZNF177, SMARCA1, ST8SIA5, FTCD, HNRNPL, GPRASP3, TMEM184B, RTL8B
Column: elife-70779-fig8-data2.xlsx-Raw_enrichment_results-Unnamed_2353
Caption: of the adjusted p-value of each term. See also Figure 8—source data 1 and **Figure 8—source data 2**  Enrichment results of the genes in the consensus module (colored ‘turquoise’)

Genes (61): XBP1, IRGQ, COX11, PPP5C, SMIM10L2B, PLCXD1, ANKRD54, DYM, EIF1AX, CACNA1I, SIM2, TMX4, DNAJB7, KCNK15, CRB3, ACLY, BMP2, DCX, SMARCA1, ATRN, ANKRD27, ZSCAN22, EDN3, KCNJ4, FDX2, ZNF780B, OCRL, SRXN1, LHB, CSTF2, TSHZ3, SPATC1L, TMSB4Y, BEX1, GNAZ, ARK2C, ATP6AP1, ZNF329, MPP1, RTN2, NACC1, ZNF562, GNRH2, ZCCHC3, RINL, ZNF426, AP1S2, IQSEC2, MAGEE1, HDHD2, IKBKG, HNRNPL, FOXRED2, TDRD12, LRFN1, DNAJC5, TMEM191C, KCNJ6, TMLHE, RTL8C, RNF128
Column: elife-70779-fig8-data2.xlsx-Raw_enrichment_results-Unnamed_2354
Caption: of the adjusted p-value of each term. See also Figure 8—source data 1 and **Figure 8—source data 2**  Enrichment results of the genes in the consensus module (colored ‘turquoise’)

Genes (61): ZNF512B, LIN7B, PIN1, CTIF, SPRY3, LSM14B, LIPG, TIMM50, ZNF385C, FBXO27, RINL, GDI1, ADISSP, JOSD1, EIF3L, TDRD12, TRIB3, ZNF584, WNK3, TRMT2B, PLCB1, SYAP1, PDE4A, PNMA8C, TUBB4A, PCNT, OCRL, QPCTL, ZNF780A, FAAP24, PRDM15, UTP14A, DKC1, ATRX, HLF, NLGN4Y, BCR, KREMEN1, SLC25A17, UBE2L3, ZNF544, IER2, TCEAL1, ST8SIA5, SMIM10L2A, AVP, TMX4, CNKSR2, HLCS, SMIM10L2B, ANKRD27, BRCC3, PRPS1, TRPC5, RIMS4, ASMTL, ZNF562, PVALB, L3MBTL2, KCNN4, SCRT2
Column: elife-70779-fig8-data2.xlsx-Raw_enrichment_results-Unnamed_2355
Caption: of the adjusted p-value of each term. See also Figure 8—source data 1 and **Figure 8—source data 2**  Enrichment results of the genes in the consensus module (colored ‘turquoise’)

Genes (59): MYO5B, CSNK2A1, KCTD17, RANGAP1, TNFSF9, PGK1, NPTXR, SS18L1, YWHAB, TSC22D3, CDC25B, STS, TDRD12, RASL10A, LRFN1, MAP3K10, FGD1, PLCB1, ST13, YPEL1, RBBP7, PNMA8A, SLC9A6, KLHL13, KCNH4, IL17RA, DDX3Y, PLCB4, DYM, SMIM10L2A, UTP14A, ZNF132, UBL4A, MMD, VPREB3, SAMD10, SLC25A14, MPP1, FAM110A, LZTS3, SELENOV, DMWD, DYRK1A, CDKN2D, FAAP24, SHFL, HDHD2, CACNA1A, SLC37A1, ERVK3-1, ZFY, GPATCH1, FBXO27, LYPD5, SLC16A8, PIN1, C19orf73, GLA, KLHL34
Column: elife-70779-fig8-data2.xlsx-Raw_enrichment_results-Unnamed_2356
Caption: of the adjusted p-value of each term. See also Figure 8—source data 1 and **Figure 8—source data 2**  Enrichment results of the genes in the consensus module (colored ‘turquoise’)

Genes (59): BAIAP2L2, STK26, SLC9A6, SRXN1, GPATCH1, WDR88, ZSWIM4, LAMP5, ARMCX1, MAPK1, ATP6V0A1, ZCCHC18, ZNF324B, SHROOM2, MCOLN1, WDR4, HRH3, TOMM34, REPS2, CARM1, MAGED2, NOG, EID2B, TIMM50, MBD1, WDR44, AP5S1, MYPOP, FAAP24, UTY, RANGAP1, DDRGK1, RPS6KA6, FHL1, LIPG, ANGPTL6, SLC2A11, PPFIA3, TEF, CBX6, TTC9B, ZNF584, TMEM121B, PNMA8B, G6PD, SLC25A14, AP1B1, RSPO4, SMPX, LRFN1, TCEA2, KCNJ6, RAB39B, CTIF, TMPRSS6, ZNF45, PLCB4, SHFL, ACSL4
Column: elife-70779-fig8-data2.xlsx-Raw_enrichment_results-Unnamed_2357
Caption: of the adjusted p-value of each term. See also Figure 8—source data 1 and **Figure 8—source data 2**  Enrichment results of the genes in the consensus module (colored ‘turquoise’)

Genes (59): NHS, ZFY, CBX7, TMEM74B, TMEM184B, DYM, CABLES2, TIMM50, SELENOV, TRO, ZC3H7B, COASY, DYRK1B, SYS1, CALM3, MYO5B, UPB1, IKBKG, TMSB4Y, SKA1, HS6ST2, OPRL1, ZNF132, CSDC2, PKNOX1, MBTPS2, SLC17A7, NOVA2, YIPF2, DGKE, RTL9, PALM3, FHL1, TUBA8, PAK5, RADX, GPATCH1, CLCN4, PLD3, ZNF222, CAMSAP3, FGF13, HDX, NEFH, RSPH14, ARHGAP36, ICAM5, LRP3, SCRT2, ZCCHC12, WDR88, ANGPTL6, PANK2, DDX3Y, ZNF324, PCP4, DNAAF9, SSTR3, TMSB15A
Column: elife-70779-fig8-data2.xlsx-Raw_enrichment_results-Unnamed_2358
Caption: of the adjusted p-value of each term. See also Figure 8—source data 1 and **Figure 8—source data 2**  Enrichment results of the genes in the consensus module (colored ‘turquoise’)

Genes (58): TIMM29, ZBTB45, APOOL, PRKACA, RSPO4, SNAP25, KCNJ4, AKAP1, SNPH, CLEC4G, LDOC1, DACT3, WDR88, IGFL4, PTCHD1, DESI1, GPI, HIPK4, PIGT, SCML2, STK26, TMEM191B, PDXP, SELENOV, U2AF1, ZNF324B, ICAM5, DCC, PSMC4, LRP3, TEF, HCCS, SYNGR1, GID8, MAGEH1, ZGLP1, THOC5, LOC102724594, RNF128, RNF24, PRDM15, ATRN, SCAF1, SGSM1, FGF13, GPRASP1, EID2B, MLX, PGRMC1, ZNF223, GNAZ, MBD1, LIPG, GPC3, MPP1, ANKEF1, DCX, UTY
Column: elife-70779-fig8-data2.xlsx-Raw_enrichment_results-Unnamed_2359
Caption: of the adjusted p-value of each term. See also Figure 8—source data 1 and **Figure 8—source data 2**  Enrichment results of the genes in the consensus module (colored ‘turquoise’)

Genes (58): EPX, MBD2, PPP5C, ADGRL1, HPRT1, GCAT, ACOT9, ISM1, SNAP25, FDX2, TMSB4Y, CDKL5, ADISSP, STEEP1, ZCCHC3, RBM11, SNPH, RRP1B, ZNF324, PDCD2L, WFDC2, ADRA1D, PRR36, ZNF235, HS6ST2, ZNF711, DYRK1B, ZGLP1, BRCC3, CSDC2, MEI1, JOSD1, TBC1D8B, HTR2C, STRN4, SKA1, EID2B, SMARCA4, LRP3, MAGEC3, PRMT1, MGAT3, GPI, MYO5B, SPTBN4, ZNF546, NIPSNAP1, CHRNA4, SPIN3, RETREG3, BCR, GPRASP2, MSL3, DDX3Y, FKBP1A, GRK3, DGCR6, TFF3
Column: elife-70779-fig8-data2.xlsx-Raw_enrichment_results-Unnamed_2360
Caption: of the adjusted p-value of each term. See also Figure 8—source data 1 and **Figure 8—source data 2**  Enrichment results of the genes in the consensus module (colored ‘turquoise’)

Genes (58): GPC3, DGCR2, MIEF1, LTBP4, SREBF2, PSMC4, FKBP1A, CDC25B, FKRP, BTBD3, ZNF233, KCNQ2, TASP1, ZNF181, NRIP1, DCC, IL13RA2, DNAL4, DRICH1, PDE4A, EIF2S3, PRNP, SPC24, CHM, FRMPD3, TUBG1, GALR3, FRMPD4, NKRF, NF2, GPRASP3, PDXK, ACOT8, RS1, RTL8B, FDX2, DESI1, TSPOAP1, MBD1, WDR4, NRSN2, RAB39B, TGFBR3L, CPT1C, ASPHD2, ZNF780B, NLGN4Y, DYRK1B, TMSB4Y, PDCD2L, SLC1A6, GPI, CALM3, ZBTB45, RAB27B, SPIN2B, SIRPA, SLITRK4
Column: elife-70779-fig8-data2.xlsx-Raw_enrichment_results-Unnamed_2361
Caption: of the adjusted p-value of each term. See also Figure 8—source data 1 and **Figure 8—source data 2**  Enrichment results of the genes in the consensus module (colored ‘turquoise’)

Genes (57): ZNF181, HPRT1, ZNF780A, PDCD2L, STK35, NDUFAF5, CACNA1I, CLTCL1, RNF43, USP25, ZNF30, TNFRSF13C, PDHA1, AFF2, SEPTIN6, AP5S1, ZNF285, ZSWIM3, CABP7, FAAH2, NAP1L3, ISM1, DACT3, WDR7, SNAPC2, PSMC4, SKA1, PRPS1, AKAP8, TRIB3, PDK3, ZCCHC3, PRPS2, TUBG2, BEX1, PKNOX1, VPREB3, MEI1, SLC23A2, TMLHE, KLHL13, RTL8C, ZNF546, PDE4A, GATD3, KDM5D, AP2A1, NPTXR, CDKN2D, RAB3D, SIRPB1, NUMBL, MBD2, EEF1A2, ARHGAP35, HPS4, ANKRD54
Column: elife-70779-fig8-data2.xlsx-Raw_enrichment_results-Unnamed_2362
Caption: of the adjusted p-value of each term. See also Figure 8—source data 1 and **Figure 8—source data 2**  Enrichment results of the genes in the consensus module (colored ‘turquoise’)

Genes (57): CBX6, ACSL4, ATF5, SEPTIN5, ZNF546, ZNF780B, SIRPA, STRN4, MAP3K10, TCEAL1, CHODL, ZNF30, UPF3B, CTSA, ZNF181, SPRY3, FAM133A, PABIR2, AIRE, WDR7, MTMR4, NPAS1, ST8SIA3, CTXN1, TASP1, CCDC157, CDS2, TMC2, ZNF180, PANK2, DYNLT3, ADSL, ZXDB, SH3KBP1, RRP1B, CARM1, MACROD2, NDUFAF5, SLC2A11, CDKN2D, CSNK2A1, IDS, TRAPPC2, SMIM45, SMIM10L2B, NRSN2, PLPPR2, STMN3, FXYD7, WIZ, MN1, WDR44, CCR10, EGLN2, DCC, EIF3L, SREBF2
Column: elife-70779-fig8-data2.xlsx-Raw_enrichment_results-Unnamed_2363
Caption: of the adjusted p-value of each term. See also Figure 8—source data 1 and **Figure 8—source data 2**  Enrichment results of the genes in the consensus module (colored ‘turquoise’)

Genes (57): ST8SIA3, ZFY, CBX7, MBD2, BBC3, ZNF473, PDYN, TNFRSF13C, SLC9A6, TSPAN7, ZNF30, PPM1E, NCAM2, SLC25A17, TMEM185A, RAB9B, MACROD2, RNF24, CARM1, RTL9, RNF113A, AP1S2, DNAJC5, ADAMTS10, ARHGEF9, ZCCHC12, PCSK2, CYP2A6, ZNF780B, DIAPH2, ZNF335, PVR, FKRP, PDXK, CFAP410, GNB1L, CNTNAP1, YIPF2, TTC9B, TRIB3, EIF1AX, CABIN1, CHGB, NOP56, ZNF780A, ELAVL3, SRXN1, AP1M1, SEPTIN3, RNF215, NEDD4L, NDUFAF5, RTL8B, SLC16A8, PITPNB, FXYD7, DMKN
Column: elife-70779-fig8-data2.xlsx-Raw_enrichment_results-Unnamed_2364
Caption: of the adjusted p-value of each term. See also Figure 8—source data 1 and **Figure 8—source data 2**  Enrichment results of the genes in the consensus module (colored ‘turquoise’)

Genes (56): KCNC3, BECN1, PTPRA, TRIM37, CSNK2A1, FXYD7, HSFX1, ZNF317, AMER1, MACROD2, PGRMC1, MEIS3, SEC14L4, NEDD4L, ZNF780A, STK35, CYP2A7, DMKN, TIMM29, ADORA2A, FLRT3, CNKSR2, SYAP1, ARHGAP35, FGF13, ADRA1D, ZCCHC18, CSTF2, RAB27B, SCRT2, SYNGR1, TOMM40, BAIAP2L2, YIPF2, GATD3, EPS15L1, TCF20, RHOXF1, ATP6AP2, SUMO3, RTL8C, ST13, BMP2, UPK1A, MAP3K10, ZNF653, DCX, BFSP1, GRP, SMIM45, XBP1, APP, RTL10, CCNP, ZNF512B, SLC12A5
Column: elife-70779-fig8-data2.xlsx-Raw_enrichment_results-Unnamed_2365
Caption: of the adjusted p-value of each term. See also Figure 8—source data 1 and **Figure 8—source data 2**  Enrichment results of the genes in the consensus module (colored ‘turquoise’)

Genes (56): PRNP, SLC8A2, SMARCA4, STEEP1, PTGES3L, NPAS1, B9D2, TTC9B, SAMD10, SRXN1, SMG8, PROSER3, TMX4, SEPTIN3, SMIM10L2B, L3MBTL2, LDOC1, CASK, DMKN, ECSIT, AVP, MAP3K10, GRP, FAM110A, RBBP7, TRMT2B, RRP7A, TMC2, MC4R, WDR7, ADAMTS5, CDH22, CLPTM1, UPK1A, AIRE, UPB1, TIMM29, SLX9, KCNJ4, GARIN5A, CD99L2, KREMEN1, ASB12, TRPC5, SLC35E1, SLC35E4, PWWP3B, KLHL34, PLD3, MAMLD1, PCSK2, MGAT3, C1GALT1C1, ARVCF, KAT14, OR7D2
Column: elife-70779-fig8-data2.xlsx-Raw_enrichment_results-Unnamed_2366
Caption: of the adjusted p-value of each term. See also Figure 8—source data 1 and **Figure 8—source data 2**  Enrichment results of the genes in the consensus module (colored ‘turquoise’)

Genes (55): TTC9B, HTR2C, MBTPS2, HIPK4, RANGAP1, BFSP1, TCF20, ZNF441, REPS2, NOP56, SCRT2, GDPD1, ZNF559-ZNF177, ATP1A3, SLC23A2, RNF152, GABRA3, PLCB1, SMARCA4, SMIM10L2A, KPTN, RUNDC1, UPK1A, RTN4R, TCEA2, OSBP2, ST8SIA3, KRABD4, TMEM35A, TP53RK, MPPED1, SEPTIN6, RADX, BBC3, GRIA3, ADARB1, SGSM1, MED26, UBOX5, ASPDH, CCNP, CFAP410, HEMK2, CD99L2, MIEF1, PROSER3, RASL10A, KIRREL2, SPC24, AFF2, RSPO4, POLR3F, JOSD1, GEMIN7, ZC4H2
Column: elife-70779-fig8-data2.xlsx-Raw_enrichment_results-Unnamed_2367
Caption: of the adjusted p-value of each term. See also Figure 8—source data 1 and **Figure 8—source data 2**  Enrichment results of the genes in the consensus module (colored ‘turquoise’)

Genes (56): PRRG3, YPEL2, XIAP, MEIS3, RRP7A, NAPA, SPC24, OPRL1, PCBP3, GRK3, ZC3H12B, NHS, CACNA1I, PLCB4, DRP2, PNMA3, NEDD4L, TMEM74B, PTPRA, ZNF74, SULT4A1, PLPPR2, ZNF69, DNAL4, RNF128, FAM110A, KLHL13, TMEM185A, SLC9A7, LRRC4B, UPF3B, ZNF426, FASTKD5, CCT8, CDS2, POLR3F, SPTBN4, PTCHD1, GRIK5, NPHS1, SULF2, RBBP9, SLC9A6, ZC3H7B, LRFN3, PROSER3, TMEM38A, VAT1, KAT14, PLD3, TRPM2, RELCH, CCNP, PPP1R37, DRG1, AP1B1
Column: elife-70779-fig8-data2.xlsx-Raw_enrichment_results-Unnamed_2368
Caption: of the adjusted p-value of each term. See also Figure 8—source data 1 and **Figure 8—source data 2**  Enrichment results of the genes in the consensus module (colored ‘turquoise’)

Genes (56): CHGB, AR, GRIK1, ELAVL3, PNPLA5, KCNB1, TIMM8A, LAMP5, RAI2, SHANK1, RBBP9, LZTS3, HIPK4, SUMO3, KIRREL2, SYNE4, PACSIN2, PLD3, SLC8A2, COL6A1, RAB3D, ADSL, DHX40, PNMA6A, RSPO4, SIN3B, CD99L2, ZNF878, WDR44, NBR1, GRP, LTBP4, SEC23B, TENM1, SCARF2, LOC102724594, CDK16, TNFRSF11A, TEF, ACOT9, GNRH2, POLR3F, ASPHD2, SNPH, ZNF541, NKPD1, RNF113A, EIF4ENIF1, NEFH, CBX6, ZNF574, FHL1, ZNF562, NPHS1, PRPS1, GABRQ
Column: elife-70779-fig8-data2.xlsx-Raw_enrichment_results-Unnamed_2369
Caption: of the adjusted p-value of each term. See also Figure 8—source data 1 and **Figure 8—source data 2**  Enrichment results of the genes in the consensus module (colored ‘turquoise’)

Genes (55): ZNF563, PCBP3, HPS4, TRMT6, BLOC1S3, HIPK4, SMARCA1, ARL4D, MC4R, KLHL22, SCML2, DDRGK1, TTLL1, PIN1, DEDD2, RBBP9, TMEM74B, AVP, NSDHL, EIF2S3, FKBP1A, SEC23B, TSC22D3, FGF13, ALKBH6, PAK5, KLK5, PISD, LRFN3, OCEL1, KPTN, CLTC, FTCD, PTGIS, ZSWIM9, CBX7, PARVB, USP11, THOC5, PLPPR2, CSDC2, PNMA6F, ZCCHC12, PJA1, ZNF653, GLA, SLC24A3, TIAM1, RBM11, NUMBL, SPTBN4, SLC25A17, ZCCHC2, GABRQ, RHOXF1
Column: elife-70779-fig8-data2.xlsx-Raw_enrichment_results-Unnamed_2370
Caption: of the adjusted p-value of each term. See also Figure 8—source data 1 and **Figure 8—source data 2**  Enrichment results of the genes in the consensus module (colored ‘turquoise’)

Genes (56): MGAT3, SYNE4, PI4KA, NSDHL, KLK10, ST13, ELAVL3, B4GALT5, ANKEF1, ZFP92, TAB3, PGRMC1, MCAT, C1GALT1C1, MN1, CLIP3, SHFL, ECSIT, ARMCX1, RNF152, NIPSNAP1, LTBP4, EXOC3L2, ZNF526, PRR14L, SLC24A3, DESI1, PTRH2, TMX3, ACSL4, DUSP3, SHISAL1, CDKL5, CDH7, NAPA, SIRPA, PNMA3, TMEM143, MAGEC3, SPTBN4, UBOX5, COL6A1, BMP2, NALF2, C20orf202, BABAM1, SEC23B, EGLN2, NAA20, HUNK, OCRL, ZNF41, DHPS, DNAAF9, PCNT, NRIP1
Column: elife-70779-fig8-data2.xlsx-Raw_enrichment_results-Unnamed_2371
Caption: of the adjusted p-value of each term. See also Figure 8—source data 1 and **Figure 8—source data 2**  Enrichment results of the genes in the consensus module (colored ‘turquoise’)

Genes (56): ABHD8, ZNF541, PITPNB, ZNF653, SNAP25, LTBP4, SLC24A3, IL17RA, TTLL12, PNMA3, TMX3, L3MBTL2, PNMA6A, NKRF, NF2, DOK6, SPATA2, ZNF441, SLITRK4, STK35, PDHA1, CYP2A6, FBXW9, ANGPTL6, ATP2B3, FASTKD5, ZNF529, SYNGR4, GSK3A, GRIA3, FTCD, IGLON5, LANCL3, ATRN, SNPH, MIS18A, DEPDC5, MIEF1, NCAM2, ARMCX3, DLG3, PAK3, ALKBH6, MPP3, SNAP29, NUMBL, SYN1, RELCH, UTP14A, MEI1, CA4, TMX4, RTL6, NAA20, INSM1, MARK4
Column: elife-70779-fig8-data2.xlsx-Raw_enrichment_results-Unnamed_2372
Caption: of the adjusted p-value of each term. See also Figure 8—source data 1 and **Figure 8—source data 2**  Enrichment results of the genes in the consensus module (colored ‘turquoise’)

Genes (57): ERCC2, ZNF529, YWHAH, PNCK, XK, TMC2, SIRPB1, ADISSP, PLCB1, HTR2C, SREBF2, ZNF69, CD226, CLIP3, VSIG10L, SYNDIG1, SLC25A14, ICAM5, P2RX6, APP, ELK1, URB1, EGLN2, PCNT, ARMCX2, MPPED1, XBP1, XIAP, LZTS3, ZNF382, ZMYM3, CACNA1I, TMEM121B, DOK6, TNFRSF11A, NUP50, B9D2, ISM1, TNPO2, PNMA6A, BCAS4, DDA1, RANGAP1, GRIN2D, MPP2, NUMBL, ZSWIM9, SH3KBP1, APPBP2, CABP7, AFF2, SEPTIN6, CFAP61, ECSIT, CIC, NAA20, PNMA6F
Column: elife-70779-fig8-data2.xlsx-Raw_enrichment_results-Unnamed_2373
Caption: of the adjusted p-value of each term. See also Figure 8—source data 1 and **Figure 8—source data 2**  Enrichment results of the genes in the consensus module (colored ‘turquoise’)

Genes (56): ZNF382, NONO, CYP2A6, NOP56, CFAP61, GTPBP3, ADSL, ZNF529, DCAF12L2, BCAS3, TMEM191C, IDS, RWDD2B, ZNF567, INSM1, RFPL2, SYNJ1, SIRAL2, PNMA6F, SYTL5, ZNF878, SIRPA, UPF3B, PEX26, RTBDN, POLR1G, ZNF630, IL17RA, RTTN, ADNP, LSM12, EGLN2, CDC25B, APMAP, PAFAH1B3, KCNJ14, ATP2B3, MAP7D2, TNFRSF13C, KREMEN1, PDZD4, LAMP5, TASP1, TMEM143, ARHGAP36, ZGLP1, ATP1A3, IL13RA2, HAS1, CDH7, CCDC157, ZC3H7B, BEX5, DDRGK1, ZNF441, SULT4A1
Column: elife-70779-fig8-data2.xlsx-Raw_enrichment_results-Unnamed_2374
Caption: of the adjusted p-value of each term. See also Figure 8—source data 1 and **Figure 8—source data 2**  Enrichment results of the genes in the consensus module (colored ‘turquoise’)

Genes (55): B9D2, FDX2, RASL10A, UBE2L3, SMIM45, ZNF649, ZNF382, TSPAN7, PTPRA, IFNAR1, ZNF829, SYN3, EIF1AX, CYTH2, PDYN, ATRN, NDUFAF5, DNASE1L1, TMSB15A, INSM1, RNF215, NAPB, PNPLA5, GRIK5, AP5S1, TUBA8, UNC13A, TMEM185A, FOSB, TMX3, CYP2A7, G6PC3, GTSE1, NHSL2, KLHL13, RNF113A, GRIN2D, ZNF563, PAK5, CBLN2, ATP2B3, ENTPD6, PNCK, METTL2A, STK26, MAST1, PRR19, ZNF69, FTSJ1, MRTFA, TEF, SMARCA1, TMEM121B, MOCS3, TIAM1
Column: elife-70779-fig8-data2.xlsx-Raw_enrichment_results-Unnamed_2375
Caption: of the adjusted p-value of each term. See also Figure 8—source data 1 and **Figure 8—source data 2**  Enrichment results of the genes in the consensus module (colored ‘turquoise’)

Genes (56): PYGB, ZNF615, DHPS, ADISSP, CERK, ATP6AP2, HSFX1, CYTH2, SEPTIN3, HDAC5, NETO1, LARGE1, DNAJC28, TMEM191B, ANKEF1, ARMCX5, RTL5, SEC14L4, MACROD2, WDR44, SYNDIG1, PANK2, NAPB, B9D2, ZNF567, DESI1, HUNK, AVP, TMEM145, ATP1A3, PEX26, ZNF569, PDZD4, CNKSR2, DOK6, FARSA, STK35, PORCN, LMTK3, PDE4A, YPEL1, PNPLA3, PNCK, KCNG1, NEFH, TLK2, HS6ST2, MAP1S, ZNF574, RTN2, ZNF878, OCRL, ATP6AP1, RHOXF1, ZNF585A, SLC25A17
Column: elife-70779-fig8-data2.xlsx-Raw_enrichment_results-Unnamed_2376
Caption: of the adjusted p-value of each term. See also Figure 8—source data 1 and **Figure 8—source data 2**  Enrichment results of the genes in the consensus module (colored ‘turquoise’)

Genes (56): UTP14A, KLHL34, ZNF563, FBXW9, CDC25B, RASD2, MEGF8, SLC35E4, CDKN2D, HROB, CALR, MEI1, ZCCHC12, MAPK1, LMTK3, OPA3, MIS18A, SAMM50, APMAP, ZNF875, PDZD4, GDI1, GPC3, CD226, THOC5, DGCR6, L1CAM, TBC1D22A, ATP1A3, UBOX5, GART, PCSK2, ST13, SYNDIG1, INSL3, SULT2B1, PPP2R1A, TMEM255A, RNF24, TMEM191B, MAMLD1, ZNF829, ZNF570, EBP, GINS1, ATP9A, TCF20, GRIK5, DEDD2, TANC2, SNAP25, TMC2, CASK, ZNF407, CITED1, GPRASP1
Column: elife-70779-fig8-data2.xlsx-Raw_enrichment_results-Unnamed_2377
Caption: of the adjusted p-value of each term. See also Figure 8—source data 1 and **Figure 8—source data 2**  Enrichment results of the genes in the consensus module (colored ‘turquoise’)

Genes (56): ZNF526, ADRA1D, ZFP64, PTGR3, MBTPS2, TBC1D25, CYB561, HPRT1, UBL4A, SULT2B1, CNFN, ZNF569, GPRASP2, SPHK2, DGCR6, ISM1, RAD23A, KCNN1, DNAJB7, ZNF280B, BFSP1, CD99L2, NANP, TAFA5, DGCR2, TNPO2, AP5S1, SLC25A14, C1GALT1C1, ZNF574, RTTN, PGRMC1, NOP56, PARVB, FASTKD5, CARM1, L1CAM, SREBF2, NIPSNAP1, DHPS, APMAP, ASB16, ZNF610, FOXRED2, RRP7A, QPCTL, GRIK5, SLC5A3, PABPC1L2B, URB1, ZNF585A, DNASE1L1, OSBP2, CDK16, ENTPD6, ZNF540
Column: elife-70779-fig8-data2.xlsx-Raw_enrichment_results-Unnamed_2378
Caption: of the adjusted p-value of each term. See also Figure 8—source data 1 and **Figure 8—source data 2**  Enrichment results of the genes in the consensus module (colored ‘turquoise’)

Genes (55): PHLDB3, TMUB2, PANK2, GPRASP3, PRRG3, ZNF574, TNFRSF13C, MOSPD1, DMWD, GRIA3, CYP24A1, NACC1, PABPC1L2A, CACNG2, GALR1, PACSIN2, DGCR2, SHISAL1, PTCHD1, RANGAP1, CBLN2, CLTCL1, DEDD2, POLR3F, ZNF875, DBP, LZTS3, PYGB, ZNF570, ATP6AP1, PRNP, NKRF, RTBDN, PTPRA, RSPH14, TCP10L, USP11, SPHK2, ALG12, ENTPD6, CHAF1B, ACE, GSK3A, MAST3, YIPF2, TASP1, MCTS2, EIF4ENIF1, CABP7, ZNF528, WDR13, ARHGAP36, DNASE1L1, FBXW9, G6PD
Column: elife-70779-fig8-data2.xlsx-Raw_enrichment_results-Unnamed_2379
Caption: of the adjusted p-value of each term. See also Figure 8—source data 1 and **Figure 8—source data 2**  Enrichment results of the genes in the consensus module (colored ‘turquoise’)

Genes (56): TNPO2, ZNF41, GNAZ, NETO1, KCNG2, MYPOP, KCNH6, RNF24, GABRQ, TIMM29, PYGB, DOK5, RBBP9, ZNF569, PIK3R2, RTL8B, ZNF540, SIM2, SEPTIN6, BEX1, TTLL1, DDRGK1, PVALB, NAP1L2, MOV10L1, IER2, XIAP, CA11, MAST1, RTL6, GDI1, DBP, GINS1, ATXN7L3, ZNF575, DEDD2, ACOT9, STK26, GNRH2, TPX2, ATP6AP1, CCDC157, ZNF526, SIPA1L3, ZNF534, SEPTIN3, CIC, IKBKG, NDUFAF5, SYNJ1, PISD, ZC3H7B, CLTCL1, SEPTIN5, SLC23A2, PCSK1N
Column: elife-70779-fig8-data2.xlsx-Raw_enrichment_results-Unnamed_2380
Caption: of the adjusted p-value of each term. See also Figure 8—source data 1 and **Figure 8—source data 2**  Enrichment results of the genes in the consensus module (colored ‘turquoise’)

Genes (55): HLCS, RAB3A, MCAT, RTBDN, PANX2, ZNF526, FARSA, ZNF28, GDI1, PAFAH1B3, DPF1, SLC35A2, SMARCA4, BCR, TCEAL1, XRCC1, SEPTIN5, EIF2S3, FUT1, RNF215, IFNAR1, DNAAF9, TCF20, XKR7, UBOX5, GNB1L, NUP50, UPF3B, CCDC47, KCTD17, SYN1, GSK3A, CHIC1, PRR14L, UBL4A, ADRA1D, CA11, NSDHL, CDS2, HS6ST2, MACROD2, CBLN4, NANP, NOVA2, SLC9A6, DKC1, GINS1, RUNDC3A, DCAF12L2, CACNA1A, PTGR3, SLC66A2, ZNF570, SEC23B, TEF
Column: elife-70779-fig8-data2.xlsx-Raw_enrichment_results-Unnamed_2381
Caption: of the adjusted p-value of each term. See also Figure 8—source data 1 and **Figure 8—source data 2**  Enrichment results of the genes in the consensus module (colored ‘turquoise’)

Genes (56): CSDC2, SEC14L4, SPC24, PDE4C, FHL1, UBL4A, RNF113A, FAM171A2, DENND6B, CIC, MCTS2, RTL10, ADNP2, SLC16A2, PRR19, TM9SF4, SIRAL2, G6PD, SLC24A3, ATRN, ZNF630, RRP7A, CALR, GNB1L, SIPA1L3, AURKA, PNMA3, ZNF468, FLRT3, NANP, DRICH1, PDK3, CHGB, TULP2, MAST1, IRGQ, SMARCA1, RAB9B, TMPRSS6, DNAJC28, MPP1, ZNF540, IGFL4, TTLL12, RBFA, DEPDC5, ZSWIM4, MOSPD1, GALR1, GSK3A, PRNP, GH1, PIM2, SPINT2, FASTKD5, DYRK1A
Column: elife-70779-fig8-data2.xlsx-Raw_enrichment_results-Unnamed_2382
Caption: of the adjusted p-value of each term. See also Figure 8—source data 1 and **Figure 8—source data 2**  Enrichment results of the genes in the consensus module (colored ‘turquoise’)

Genes (55): RADX, MPPED1, ZNF845, ADISSP, SEC14L6, KIF3B, KCNG2, SSTR3, XKR7, LANCL3, SCN4A, GTSE1, CATSPERG, IKBKG, LZTS3, FTSJ1, RHOXF1, DESI1, RTL8B, YWHAH, RTL10, BRCC3, PAFAH1B3, G6PD, C2CD4C, OCRL, MCTS2, FGF13, SSBP4, PCSK2, ARVCF, FARSA, ADNP2, TMEM145, DHDH, PCP4, SLC2A11, RAB3D, TRMT6, RLIM, PPP6R2, MEIOC, CSTF1, PNMA8C, CIC, PALM3, NAA20, GART, OTUD5, KCNN4, RAD23A, DPF1, SLC23A2, PACSIN2, PNMA6A
Column: elife-70779-fig8-data2.xlsx-Raw_enrichment_results-Unnamed_2383
Caption: of the adjusted p-value of each term. See also Figure 8—source data 1 and **Figure 8—source data 2**  Enrichment results of the genes in the consensus module (colored ‘turquoise’)

Genes (55): XK, XKR7, PORCN, MEGF8, RFPL2, RTL8C, MYADM, PRR19, TM9SF4, ELFN2, PRDM15, LHB, ZFP92, TANGO2, DDRGK1, CFAP61, CDC25B, GGN, BFSP1, CDS2, C20orf203, SPINT2, LYPD5, SLC35E4, TMEM255A, DBF4B, TMLHE, CALR, MEI1, IKBKG, SLC5A3, SULT4A1, RNF128, DKC1, SBF1, PLPPR2, LRRC37A3, SHC2, KCND1, BMP2, MCF2, NEXMIF, NACC1, C2CD4C, ELL, PNMA8A, XPNPEP2, SLC66A2, PAFAH1B3, CABIN1, CERK, TTLL1, PRKACA, SIPA1L3, FAM209B
Column: elife-70779-fig8-data2.xlsx-Raw_enrichment_results-Unnamed_2384
Caption: of the adjusted p-value of each term. See also Figure 8—source data 1 and **Figure 8—source data 2**  Enrichment results of the genes in the consensus module (colored ‘turquoise’)

Genes (55): RAE1, CNFN, CCDC188, DKC1, KIF3B, DOP1B, ADAM11, SMIM10L2B, EBP, RAD23A, DNAAF9, SPRED3, AP5S1, PNMA8B, SREBF2, SYN3, MAPK8IP2, TBC1D8B, ZDHHC15, OSBP2, GRIPAP1, POLR3F, DPF1, MPP1, PDXP, CHGB, MADCAM1, REX1BD, SHC2, TBC1D22A, C1GALT1C1, MCAT, TM9SF4, ELAVL3, ZNF74, ATP2B3, PRKCG, INSM1, LIN7B, SPRY3, RBFA, ADGRL1, TMEM145, TFF3, UTP14A, LDOC1, TMX4, ADORA2A, DNMT3B, IER2, PNPLA5, DYNLT3, ZNF222, RGS9, PRR19
Column: elife-70779-fig8-data2.xlsx-Raw_enrichment_results-Unnamed_2385
Caption: of the adjusted p-value of each term. See also Figure 8—source data 1 and **Figure 8—source data 2**  Enrichment results of the genes in the consensus module (colored ‘turquoise’)

Genes (55): EFTUD2, CACNA1A, PNCK, FRMPD3, TBC1D25, ADNP2, MAGEE1, INPP5J, CALM3, CACNG5, RBBP9, ZNF223, GCAT, PNPLA3, ATRN, TFE3, PHLDB3, SLC25A14, NECAB3, AFF2, SLC1A6, TSPAN7, SEPTIN3, PLCB1, PMEPA1, KIF3B, TRMT6, ZNF653, BRCC3, TMEM59L, NACC1, TMEM145, RYR1, LARGE1, CHAF1B, C20orf203, TAFA5, TTLL12, ZFY, HCN2, MPP1, PANK2, SMIM10L2A, NAPB, MADCAM1, GRIA3, RTN4R, C19orf73, UPB1, ACR, SPINT2, MEGF8, SLC37A1, SCARF2, CACNG8
Column: elife-70779-fig8-data2.xlsx-Raw_enrichment_results-Unnamed_2386
Caption: of the adjusted p-value of each term. See also Figure 8—source data 1 and **Figure 8—source data 2**  Enrichment results of the genes in the consensus module (colored ‘turquoise’)

Genes (54): RAB22A, CCDC120, WDR4, C2CD4C, POLRMT, PRPS1, PLCB4, ATP6AP2, CNFN, ADISSP, EIF4ENIF1, CAPN12, MPPED1, PDZD4, NMT1, HCN2, BMP2, RRP7A, ZSWIM4, ATRX, WDR13, ALG12, ZNF74, XIAP, SAMM50, ANKRD54, PLCXD1, TMLHE, CACNG4, MEGF8, IDS, DACT3, TOM1, KLHL26, ZNF441, SEC23B, MAP1LC3A, RNF24, C20orf203, ZNF575, MBOAT7, BRCC3, KLHL22, ZNF285, PPFIA3, SIM2, SLC9A6, IER2, DNMT3B, ARHGAP36, SYNDIG1, AKAP8, CATSPERG, SGSM1
Column: elife-70779-fig8-data2.xlsx-Raw_enrichment_results-Unnamed_2387
Caption: of the adjusted p-value of each term. See also Figure 8—source data 1 and **Figure 8—source data 2**  Enrichment results of the genes in the consensus module (colored ‘turquoise’)

Paper: PMC9005191 (part 149 of 167)
